Gene lists read by software from the paper's tables and supplementary files (Rummagene). Names were converted to human gene symbols, whatever the organism studied; row order is not kept.

Genes (163): ADD2 AGR3 ALPL ALX1 ANKRD33B ANO5 ANO7 ANO9 APLNR AQP4 ASPN B3GNT8 BARHL2 BEND7 BMPR2 BRCA2 C16orf82 C22orf23 C2CD4B CALCR CALML6 CARD10 CATIP CCNI2 CD7 CDKN2B CDX2 CLDN3 CLTC CLU CPED1 CRB3 CRIPTO DCDC1 DCDC2B DDX46 DEFA3 DEFB103A DGKA DNAH9 DRC7 ECE1 EHD2 EMID1 EN1 EXTL2 FAM135A FAM86B1 FGF3 FGL2 FXYD2 FZD9 GARIN1B GAS2L2 GCM2 GNAZ GSG1 H2AC1 HS3ST2 ID4 IFT81 IL12RB2 ITGB8 KCNK3 KCNQ4 KIF19 KLHL22 LCT LDB2 LDLRAD1 LGALS7 LRRC4 LRRC58 LSMEM2 LYZL2 MAGED4B MAML3 MDFI MFSD2B MMP23B MPPED1 MRO MUC22 MXRA8 MYBPC1 MYL9 MYOZ3 NEUROG1 NGEF NKX2-8 NRN1 NRXN3 NT5DC2 NXPE1 ODAM OR10A7 OR10G3 OR1F1 OR2G2 OR5J2 OSMR PARD3 PCDHA13 PDZK1IP1 PI16 PLA2G2F PLEKHN1 PNMA3 PRRG1 RALYL RBBP8NL REM2 RNF113B RNF180 RSPH4A S100A14 SDK1 SDS SEMA3G SEMA6C SGO2 SIGLEC10 SLAIN2 SLC12A3 SLC24A5 SLC39A5 SMIM24 SORBS1 SORCS2 SPACA5 SPACDR SPDYE3 SRD5A2 SSTR2 TBX2 TBX3 TCEAL7 TCHHL1 THEM5 TNN TNNT2 TNP1 TP63 TPST1 TTK TULP1 TXNDC2 UBAP1 UBR3 VCX2 VWA5B2 WNT2B XAGE2 YES1 YPEL3 ZBTB20 ZDHHC22 ZFTA ZNF112 ZNF180 ZNF280D ZNF501 ZNF774
Column: DataSheet2.XLS-Table_S1-id
Caption: Click here for additional data file

Paper: PMC9846232
